Paper: PMC12872770
Source: Rummagene, which extracts columns of genes from supplementary tables. Genes are given as human symbols even where the study used another organism, and not in the table's order.

Column: Data_Sheet_1.PDF-2-IRS1
Genes (6): IRS1 NEFL NEFM PIK3R3 SNCAIP WNT3A
